Paper: PMC10086946
Source: Rummagene, which extracts columns of genes from supplementary tables. Genes are given as human symbols even where the study used another organism, and not in the table's order.

Column: JBMR-37-2186-s003.docx-1-Gene
Caption: System (Thermo Fisher Scientific). The miRNA sequences and assay numbers are listed in Table **S1**  Table S1. List of miRNA ID, sequences, accession numbers, and TaqMAn advanced miRNA assay numbers. Table S2. List of primer pairs and sequence. Table S3. miRNAs regulated in osteoporotic versus control EVs. Table S4. Significant biological process terms associated with transcripts found to be differentially expressed between osteoporotic and control EVs. Table S5. miRNAs regulated in osteoporotic versus osteopenic EVs. Table S6. Significant biological process terms associated with transcripts found to be differentially expressed between osteoporotic and osteopenic EVs. Table S7. miRNAs upregulated in osteopenic versus control EVs. Table S8. Significant biological process terms associated with transcripts found to be differentially expressed between osteopenic and control EVs. Table S9. Significantly differentially expressed protein in controls, osteopenic, and osteoporotic EVs. Table S10. Differential expression of protein in controls, osteopenic, and osteoporotic EVs. Table S11. Biomarker significance for brown module  Click here for additional data file
Genes (9): GAPDH, TNFSF11, RUNX2, COL1A2, TRAF6, ATP6V0D2, TCIRG1, TNFRSF11B, CLCN7
